Gene lists read by software from the paper's tables and supplementary files (Rummagene). Names were converted to human gene symbols, whatever the organism studied; row order is not kept.

Genes (11): BDNF CX3CL1 CX3CR1 FXR1 FXR2 GRIA2 GRIN2B MT-CO2 NGF TDP2 TYROBP
Column: 10020_2025_Article_1342.nxml-Table_1-Unnamed_0

Paper: PMC12465391
